Gene lists read by software from the paper's tables and supplementary files (Rummagene). Names were converted to human gene symbols, whatever the organism studied; row order is not kept.

Genes (5): TLR2, MMP9, KLK5, IL6, GAPDH
Column: fimmu-17-1734997.nxml-Table_1-Gene

Paper: PMC12883415
